Source: Rummagene, which extracts columns of genes from supplementary tables. Genes are given as human symbols even where the study used another organism, and not in the table's order.

Genes (9): OPA1 WTAP HNRNPA2B1 GAPDH YTHDF2 METTL14 METTL3 ALKBH5 FTO
Column: fimmu-16-1577783.nxml-Table_2-primer_name

Paper: PMC12178846
